Paper: PMC9851028
Source: Rummagene, which extracts columns of genes from supplementary tables. Genes are given as human symbols even where the study used another organism, and not in the table's order.

Column: ao2c07480.nxml--target
Caption: topology analyses, the top five active chemical components and potential targets are shown in **Table 1**  Topological Analysis of the Component-Target-Pathway NetworkPGRARNR3C2CYP19A1PTGS2
Genes (5): PGR NR3C2 PTGS2 CYP19A1 AR
